Paper: PMC9631620
Gene lists read by software from the paper's tables and supplementary files (Rummagene). Names were converted to human gene symbols, whatever the organism studied; row order is not kept.

Column: advancesADV2022007300-suppl2.xls-Supplementary_Table_2-ID
Caption: Click here for additional data file
Genes (385): AACS, ABCB1, ABHD11, ADAMDEC1, ADAMTS10, ADAMTS5, ADCY2, ADGRE1, ADIPOR1, ADISSP, ADRB1, ADRB2, AGR2, AGXT, AIFM2, AK2, ALOX15, ANK3, ANKH, ANXA1, ANXA2R, AOX1, APC2, APP, ARAP2, ARAP3, ARHGAP22, ARHGEF10, ARHGEF5, ARMC9, ATP10A, ATP8B4, B3GALT1, BAALC, BAHCC1, BBS4, BBS9, BEND4, BEND6, BIK, BLVRA, BMP10, BTNL8, C1QL1, C3orf80, CA4, CACHD1, CACNG4, CALN1, CAPN3, CARD9, CARNS1, CAT, CCDC136, CCDC191, CCDC24, CCDC6, CCDC74A, CCDC74B, CCL1, CCL23, CCND1, CD34, CD48, CDCA7, CDH4, CDK20, CEACAM4, CETP, CFAP263, CFAP36, CFAP69, CHGB, CHRNA6, CLBA1, CLDN9, CLEC5A, CLEC9A, CLSTN3, CMKLR1, CNN2, CNTN1, COL17A1, COL4A5, CPNE8, CRYBB1, CSF3R, CT45A1, CT45A5, CUX2, CYP46A1, CYSLTR2, DAGLA, DAPL1, DDIT4L, DHRS3, DIRAS3, DLGAP2, DLGAP3, DLK1, DMXL2, DOC2B, DSC2, DTWD2, DUSP10, DYNC2LI1, EEF1A2, EFNB1, EGLN1, ENDOD1, ENPP2, EPGN, EPOP, ESAM, EXTL2, FAM110B, FAM124A, FAM171A1, FAM227A, FAM47E, FBLN5, FCGRT, FCHSD1, FGD5, FGF10, FGFR1, FLT4, FMNL3, FNBP1, FOXC1, FSTL3, FTCDNL1, FTO, FUT1, GDAP1, GGTA1, GMDS, GNG11, GNG2, GNG7, GPC4, GRAP2, GYPC, H1-0, H2BC15, H2BC21, H2BC4, HHAT, HMGA2, HOMER2, HOXA1, HOXA10, HOXA11, HOXA13, HOXA2, HOXA3, HOXA4, HOXA5, HOXA6, HOXA7, HOXA9, HOXB2, HOXB3, HOXB4, HOXB5, HOXB6, HOXB7, HOXB8, HOXB9, HPGDS, HSD17B4, IFITM1, IFT140, IFT70A, IFT70B, IFT80, IGF2BP2, IGSF10, IL12A, IL12RB2, IL1R2, IPCEF1, IQCE, IQCK, IRF2BP2, IRX3, IRX5, ISG20, ISY1-RAB43, ITGB4, ITM2C, KATNIP, KIRREL1, LDLRAD4, LMLN, LMX1B, LOXHD1, LOXL3, LPXN, LRMDA, LRP6, LRRC2, LRRC49, LRRC63, LY9, LYRM1, M1AP, MAN1A1, MAP4K4, MARVELD2, MATN4, MCAM, MEF2A, MEIS1, MGST2, MITF, MLLT3, MN1, MREG, MSI2, NAV1, NCR2, NEK10, NEK8, NHSL1, NIBAN1, NIPAL2, NIT2, NKX2-3, NOG, NPHP1, NPTX1, NRG4, NRGN, NRP1, NSUN7, NT5DC3, NT5E, NTSR1, OCLN, ONECUT3, ORM1, OTULINL, P4HA1, PACSIN1, PBX3, PCDH9, PDGFD, PEAR1, PFKFB2, PHKA2, PHLDA1, PI15, PIEZO2, PLA2G4A, PNMT, POLR1F, POU6F1, PPA1, PPARGC1A, PPFIBP1, PPM1J, PPP1R14A, PPP1R26, PPP1R3G, PRDM16, PRICKLE1, PRR16, PRRT4, PRX, PTGFR, PTK2, PTPRM, QPCT, QPRT, RAB3IL1, RAB43, RABEP2, RAD23B, RADIL, RALGPS2, RAMP1, RARRES2, RASGRP3, RCN3, REN, RETN, RETREG1, RGL4, RHOBTB1, RHPN1, RIPK3, RPS6KA2, RPS6KA5, RRAGD, S100A16, S100P, SACK1F, SACK1G, SAGE1, SARDH, SARM1, SCG2, SCHIP1, SDK2, SDSL, SEC16B, SEL1L3, SELENOP, SEMA3A, SEPTIN5, SERPINF1, SERTM2, SESN3, SETBP1, SFMBT2, SGPL1, SHISAL2A, SIAE, SIPA1L2, SKIDA1, SLC18A2, SLC25A35, SLC2A4, SLC35B4, SLC37A3, SLC38A10, SLC39A6, SLC41A1, SLC44A2, SLCO5A1, SLFN13, SMAGP, SMC4, SNAP47, SNCAIP, SNRPN, SORL1, SPARC, SPATA20, SPHK1, SPON2, SPP1, SPRY1, ST8SIA6, STARD9, STK24, STOM, STYXL2, TACSTD2, TARM1, TBXAS1, TFDP2, THSD7A, TIGD6, TLCD5, TMEM14A, TMEM178A, TMEM204, TMEM205, TMEM65, TMEM67, TMIGD2, TNFRSF14, TOM1L1, TRH, TRIB2, TRIM59, TRPM6, TSLP, TSPAN13, TSPAN7, TTC27, UGGT2, USP40, USP44, USP54, UTP3, VIM, VSTM1, WDR35, WDR86, WNT7B, ZNF185, ZNF462

Column: advancesADV2022007300-suppl2.xls-Supplementary_Table_2-Gene_names
Caption: Click here for additional data file
Genes (386): AACS, ABCB1, ABHD11, ADAMDEC1, ADAMTS10, ADAMTS5, ADCY2, ADGRE1, ADIPOR1, ADISSP, ADRB1, ADRB2, AGR2, AGXT, AIFM2, AK2, ALOX15, ANK3, ANKH, ANXA1, ANXA2R, AOX1, APC2, APP, ARAP2, ARAP3, ARHGAP22, ARHGEF10, ARHGEF5, ARMC9, ATP10A, ATP8B4, B3GALT1, BAALC, BAHCC1, BBS4, BBS9, BEND4, BEND6, BIK, BLVRA, BMP10, BTNL8, C1QL1, C3orf80, CA4, CACHD1, CACNG4, CALN1, CAPN3, CARD9, CARNS1, CAT, CCDC136, CCDC191, CCDC24, CCDC6, CCDC74A, CCDC74B, CCL1, CCL23, CCND1, CD34, CD48, CDCA7, CDH4, CDK20, CEACAM4, CETP, CFAP263, CFAP36, CFAP69, CHGB, CHRNA6, CLBA1, CLDN9, CLEC5A, CLEC9A, CLSTN3, CMKLR1, CNN2, CNTN1, COL17A1, COL4A5, CPNE8, CRYBB1, CRYZL2P-SEC16B, CSF3R, CT45A1, CT45A5, CTAGE4, CUX2, CYP2B6, CYP46A1, CYSLTR2, DAGLA, DAPL1, DDIT4L, DHRS3, DIRAS3, DLGAP2, DLGAP3, DLK1, DMXL2, DOC2B, DSC2, DTWD2, DUSP10, DYNC2LI1, EEF1A2, EFNB1, EGLN1, ENDOD1, ENPP2, EPGN, EPOP, ESAM, EXTL2, FAM110B, FAM124A, FAM171A1, FAM227A, FAM47E, FBLN5, FCGRT, FCHSD1, FGD5, FGF10, FGFR1, FLT4, FMNL3, FNBP1, FOXC1, FSTL3, FTCDNL1, FTO, FUT1, GDAP1, GGTA1, GMDS, GNG11, GNG2, GNG7, GPC4, GRAP2, GYPC, H1-0, H2AC18, H2BC15, H2BC21, HHAT, HMGA2, HOMER2, HOXA1, HOXA10, HOXA11, HOXA13, HOXA2, HOXA3, HOXA4, HOXA5, HOXA6, HOXA7, HOXA9, HOXB2, HOXB3, HOXB4, HOXB5, HOXB6, HOXB7, HOXB8, HOXB9, HPGDS, HSD17B4, IFITM1, IFT140, IFT70A, IFT80, IGF2BP2, IGSF10, IL12A, IL12RB2, IL1R2, IPCEF1, IQCE, IQCK, IRF2BP2, IRX3, IRX5, ISG20, ISY1-RAB43, ITGB4, ITM2C, KATNIP, KIRREL1, LDLRAD4, LMLN, LMX1B, LOXHD1, LOXL3, LPXN, LRMDA, LRP6, LRRC2, LRRC49, LRRC63, LY9, LYRM1, M1AP, MAN1A1, MAP4K4, MARVELD2, MATN4, MCAM, MEF2A, MEIS1, MGST2, MITF, MLLT3, MN1, MREG, MSI2, NAV1, NBL1, NCR2, NEK10, NEK8, NHSL1, NIBAN1, NIPAL2, NIT2, NKX2-3, NOG, NPHP1, NPTX1, NRG4, NRGN, NRP1, NSUN7, NT5DC3, NT5E, NTSR1, OCLN, ONECUT3, ORM1, OTULINL, P4HA1, PACSIN1, PBX3, PCDH9, PDGFD, PEAR1, PFKFB2, PHKA2, PHLDA1, PI15, PIEZO2, PLA2G4A, PNMT, POLR1F, POU6F1, PPA1, PPARGC1A, PPFIBP1, PPM1J, PPP1R14A, PPP1R26, PPP1R3G, PRDM16, PRICKLE1, PRR16, PRRT4, PRX, PTGFR, PTK2, PTPRM, QPCT, QPRT, RAB3IL1, RAB43, RABEP2, RAD23B, RADIL, RALGPS2, RAMP1, RARRES2, RASGRP3, RCN3, REN, RETN, RETREG1, RGL4, RHOBTB1, RHPN1, RIPK3, RPS6KA2, RPS6KA5, RRAGD, S100A16, S100P, SACK1F, SACK1G, SAGE1, SARDH, SARM1, SCG2, SCHIP1, SDK2, SDSL, SEC16B, SEL1L3, SELENOP, SEMA3A, SERPINF1, SERTM2, SESN3, SETBP1, SFMBT2, SGPL1, SHISAL2A, SIAE, SIPA1L2, SKIDA1, SLC18A2, SLC25A35, SLC2A4, SLC35B4, SLC37A3, SLC38A10, SLC39A6, SLC41A1, SLC44A2, SLCO5A1, SLFN13, SMAGP, SMC4, SNAP47, SNCAIP, SNRPN, SORL1, SPARC, SPATA20, SPHK1, SPON2, SPP1, SPRY1, ST8SIA6, STARD9, STK24, STOM, TACSTD2, TARM1, TBXAS1, TFDP2, THSD7A, TIGD6, TLCD5, TMEM14A, TMEM178A, TMEM204, TMEM205, TMEM65, TMEM67, TMIGD2, TNFRSF14, TOM1L1, TRH, TRIB2, TRIM59, TRPM6, TSLP, TSPAN13, TSPAN7, TTC27, UGGT2, USP40, USP44, USP54, UTP3, VIM, VSTM1, WDR35, WDR86, WNT7B, ZNF185, ZNF462

Column: advancesADV2022007300-suppl2.xls-Supplementary_Table_3-GENE
Caption: Click here for additional data file
Genes (5): DNMT3A, EZH2, FLT3, IDH1, KMT2D
